Paper: PMC13358989
Gene lists read by software from the paper's tables and supplementary files (Rummagene). Names were converted to human gene symbols, whatever the organism studied; row order is not kept.

Column: v1.xml-Table_1-Gene
Genes (18): ADCY8, ANK1, BCAR1, CDKAL1, CEBPB, DGKB, ETS1, GLIS3, IGF2BP2, LTK, MAEA, PRSS1, PTMA, SHQ1, SLC26A9, SLC2A2, SLC30A8, TCF7L2
